Paper: PMC10784634 (part 2 of 2)
Source: Rummagene, which extracts columns of genes from supplementary tables. Genes are given as human symbols even where the study used another organism, and not in the table's order.

Column: mmc5.xlsx-Proteins_Correl_Disease_Score-Gene_names
Caption: Supplementary data 5
Genes (50): ANXA5, S100A8, PCOLCE, ANXA1, COL15A1, ANXA6, LAMA5, S100A4, HSPG2, COL1A1, EFEMP2, CTSG, COL4A2, HRG, HPX, PLOD3, LAMB1, CTSD, LGALS3, THBS1, FBLN1, ABI3BP, SERPINA1, AGT, VWF, LAMC1, TNXB, TNC, FN1, LMAN1, FBLN2, PLG, CTSB, COL6A3, S100A11, SERPINH1, CSTB, LGALS1, ANXA7, S100A1, LAMA4, HCFC1, COL6A6, S100A6, SERPINA3, ANXA4, VCAN, AEBP1, F2, SPON1

Column: mmc8.xlsx-CAF_anova_results_table-Gene_Symbol
Caption: Supplementary data 8
Genes (1634): NIBAN2, PFKFB2, HMGCL, MYBBP1A, UBLCP1, XRN1, C1orf21, MTM1, PPAT, XYLT1, MYEF2, PIR, ALDH6A1, ADH1A, EXOC4, FAM168A, ABHD14B, AURKA, HLA-C, MTCL2, FTH1, STX16, TUBG1, HECTD4, LRP1, LARP7, TNFAIP3, OLFML1, ATP5F1C, VWA8, RHOJ, PDE12, RHOB, KRI1, EML3, NRP1, SGCE, WFS1, CEP55, TRIM16, LRCH4, DAPK3, CDC23, PPP1R13L, DEPTOR, RRM2, CMPK1, FAIM, RPL8, TSPAN8, DDAH1, SEC24C, RBPMS, KRT18, ALDH3A2, SRXN1, TPP1, PLCH1, DHFR, PLD3, SEC24A, PRPF19, CSGALNACT2, RPL7, IQCJ-SCHIP1, ANTXR2, SLC12A6, PXK, RECK, SEL1L, DAG1, ICAM1, FGD4, TDRD7, TMEM87A, ITGA1, HCCS, EEA1, ARHGAP31, ANTXR1, IRAK3, TUBB2A, ABHD14A-ACY1, PCDHGB5, PSMC4, L3HYPDH, GALNT1, NDUFB8, ACSL1, TBC1D3H, PKD2, MIOS, IMPDH2, TSPYL5, TNFAIP2, CNPY2, FDFT1, BOP1, DDX28, APOE, GNL3, SKIC3, TP53I11, C10orf88, TMEM143, AZU1, GLG1, LRBA, CFAP90, COMMD5, MAPKAPK3, PHB1, PRIM2, SYDE1, EIF2B2, DNAJC8, SF3B1, PPME1, STK25, CKS2, CYTH3, SLC12A9, LIMCH1, SWAP70, CRYL1, CDC42BPA, DSC2, BRD4, EHD4, BAX, MAP4K5, ANKRD13A, LRP8, NEMF, ARHGAP29, TAP2, DVL3, PALLD, WNK4, TCAF2, TTC19, FADS3, LURAP1L, PROSER2, GNAQ, MPRIP, B3GAT3, PBLD, PCDHGC3, MEDAG, CPEB2, CACYBP, DUS3L, MEMO1, UAP1, LRRC17, BIRC2, ZFHX4, CNOT9, REXO4, HSPB2, SH3PXD2A, OS9, DCLK1, ITGA6, SLC9A1, FADS1, HSPB6, CRIP1, ACSL4, MT-CO2, TP53BP1, ATP6V0A2, SNCG, TUBA4A, GREM2, DPYD, NUDT4, TPM2, WLS, LXN, AK5, BAZ1B, TBC1D3F, NIBAN1, CASZ1, PMPCA, TFE3, PGM5, RBMS1, DIAPH1, DENND5A, CKAP2, THUMPD1, NUDT11, BOLA2, STX1A, SLC38A2, EIF3D, TMEM87B, DESI1, TES, ASPH, TRIP10, ACAT2, GLT8D2, YWHAH, ADH1C, RPL4, LENG9, RAB43, FARS2, KIT, SMAD1, LMNA, MAP1LC3A, KIF1B, CCT6A, TMEM200A, SKA2, NDUFB5, MGMT, RAB3A, RAB13, PDCD1LG2, PLD1, PRRX1, FHIP2A, IDE, NACC2, SCN9A, SLC34A3, UROS, VPS50, UBE2J1, PLEKHA5, ITGA2, TRPS1, NARF, ARHGAP1, EFTUD2, MT1F, RAB9A, CCSER2, AFAP1, GALNS, KIF11, ITGB1, ERBIN, SEC14L2, DNAJC7, POGLUT2, BHMT, SLC25A3, ME3, UMPS, DNAJC19, CASK, TMEM237, DCAF7, SOD3, NCAPH, HMGN2, NEGR1, EFNB1, TF, AHCYL2, PBK, ARHGEF17, FDPS, KANK2, HSD17B11, GNB1L, PPT2, KIF2C, ALDH1A3, ATAD3B, RHBDF1, PLSCR3, AMOTL1, ZC3HC1, SAMM50, DAPK1, RABAC1, ELF2, GAA, AK3, OGDH, NQO2, ASS1, VPS36, NR3C1, NBN, CNOT12, CISD1, CTNNA1, ARHGEF1, CKS1B, SMC2, RB1, OGA, SNCB, CIT, CEBPB, BORCS7, ARHGAP18, CDC42BPB, MAD2L1, ACY1, PEA15, PRKAR1B, IRF2BPL, GSTO1, ARIH2, SMURF2, SAR1B, LONP1, PARP4, LARP4, TTC27, NDUFS7, ACTA2, RIT1, RIPK1, MIEF1, HOMER3, ACYP1, CBLB, NPC2, SLC7A11, MPO, PCM1, TBCK, GRAMD1C, TMEM214, TP53INP2, MAMDC2, TUBB2B, GPT, CRTC3, CLP1, TMX2, CEP250, WWP2, ADI1, SNX9, GLIPR2, ALPL, MINPP1, JADE2, TTC1, OPN4, SLC20A2, FAHD2B, CD55, FYTTD1, TOP2B, RPS6KA3, GLB1, SUB1, CPSF1, SLC25A22, PTGS1, SIRPA, NR2F2, SLC2A1, SYNPO2, GRK5, GALK1, UBASH3B, C6orf132, APOBEC3B, PLAUR, ALDH2, GRSF1, NUP107, TGFBR3, TRIM47, BIN3, RPRD1A, CAPN5, ACADM, HSPA14, C2orf69, TSC22D1, NUP50, C1GALT1C1, HERC4, DTNB, XIAP, FBXL7, FCHSD2, BIRC6, BET1, IFI16, CCNB2, TSPYL1, HEXIM1, PLA2G2D, IDH2, PHLDA3, CFAP298, DECR1, HNRNPUL2, SLC35E1, SLC1A5, OSMR, LECT2, NDUFS4, HDGF, BLM, MYLK, AHR, TDRD3, RRAS2, RAB3B, SIN3B, NAXD, SH3D19, PRPF31, EHD3, GNE, NUP160, DPP9, TPBG, ERAP1, MECP2, MAN2B2, CSDE1, KTN1, DDB2, DDX17, NUP88, GSTM3, RDH10, DIAPH3, SF3B3, HEATR3, CHCHD3, LMNB2, FLNB, MYO10, KIAA0513, CHSY1, FILIP1L, EFS, HSPA4, ANAPC1, PDLIM3, CARM1, RASA1, IGF2BP3, ADRA2A, BCAR3, ABCA8, HSDL1, ITPRID2, GBP4, SMAD5, ITPA, USP10, ATG9A, NSA2, PDCD4, SLC26A2, CDC20, HP1BP3, POMP, PTPRS, TSLIG3B, ADH5, STK17B, HADHA, ASAP1, ATXN10, IPO5, STXBP3, BTN2A1, ATP5F1A, HAGH, FYCO1, AKR7L, HERC1, FSD1, NFASC, FTL, ROR1, RIOX1, SAMD9L, TNPO2, THOP1, CD248, DIP2B, CORO2B, SF3B6, RRN3, MICALL2, PVR, MRPS18A, TGFB1I1, HNRNPH1, TMEM106B, HEBP1, PDGFRA, LASP1, MYL12A, CLMP, USP7, ATXN1, PRRC2A, NUDT10, KCNMA1, PUM3, CDCA8, GATAD2A, PHLDB1, CHD1L, TMF1, CDC42EP5, MRPL53, UGDH, RABGAP1, UBAP1, RPS11, CTH, NFKB2, PHC2, SCAF11, CBS, CKAP2L, SLC25A20, MID1, GPRC5A, USP15, GLRX3, FIP1L1, AK4, ZEB2, NUMB, SNX18, PTPN14, PDE1C, SLC7A6, SYNE3, PRIMPOL, VEZF1, CCND1, SMARCC2, ATP5PB, RPL3, ARMCX2, LYRM7, CCDC102A, B4GALT4, RND3, LIPG, FN3K, STARD5, PYGO1, MASTL, DUSP1, USP9X, KPNA2, TAOK1, MKI67, TNPO3, MGLL, VIM, STK4, DYNC1LI1, PPFIBP2, NOMO2, PTPRA, VMA12, NSD2, SH3GLB1, SLC6A6, AKAP9, IL6ST, GRAMD2B, CENPV, VSIG1, SELENOH, CACNA2D1, CEMIP, PIGU, TBC1D3I, PLEKHO2, SYNJ2, WWTR1, MYH10, PECR, DHCR7, ANKLE2, ATP5PO, HP, RANGAP1, RALY, SNX1, DCUN1D3, CPSF2, GLTP, XPOT, DCUN1D5, RHEB, ARMC9, OSBPL6, MCM3, AKAP11, CMBL, SAA4, SLC4A7, PLPP1, DST, HIRIP3, ACP2, BAD, ATXN2, ZC3HAV1, PGM1, STARD13, DNAJA1, PDGFRB, GTPBP1, RAPGEF2, CARMIL1, GPX4, TOMM70, CAPRIN1, MCM4, SQOR, SPTLC2, CDK4, ARF6, TOR1A, RACGAP1, PLA2G4A, ADAR, CAB39L, RAB1A, RNF213, SLC12A2, RAP2B, UBXN7, SP2, PHB2, SSH3, HIBADH, RBM25, PTK2B, ALDH1B1, CLEC16A, FUCA1, DAGLB, GNPNAT1, STK17A, RNASEL, GCN1, ACVR1, RBIS, EPPK1, DGLUCY, CEP170, TMEM171, ANPEP, SAMD9, GUSB, PDIA5, NAB2, NDUFA10, RHBDF2, GNPAT, CYGB, GAP43, GAK, AHCYL1, FKBP14, PWP2, GPATCH4, BACH1, RHBDD1, MYH3, TMEM201, NAMPT, BCAM, DMD, PPP2R1A, GNL2, MICA, HIVEP2, GLCE, SMTN, TXNRD1, MSH6, PTPRM, DHX8, SNUPN, APOA1, TTC4, PDE3A, THOC3, PCLAF, TRIP12, AHDC1, BRAF, NPEPL1, ERBB3, CDH11, CPQ, MMAA, LZTS2, FAHD2A, MID2, MOB3A, AK1, GK3, RSU1, ASMTL, MBP, ITGA11, RPL7A, MSRA, FHL2, C5orf15, SRGAP1, CNOT4, FBXO30, EEF2, CCNA2, NTHL1, XPC, SACK1G, TMOD3, CDK1, MPP1, UGCG, RUNX1, SHROOM3, TBC1D5, LITAF, ARID5B, BRAT1, SLK, ULK3, UBE2S, PTGFRN, CALHM5, OXTR, HMGCS1, CEP97, MAPRE2, STX18, SCN3A, FMR1, KMT2D, DNAJC3, NDUFB4, CLUH, CMA1, ILK, COBLL1, MBLAC2, ROCK1, BZW2, ACOT13, THYN1, TUFT1, MRFAP1, ITPR3, MAN1A2, KCTD12, MEF2D, TNRC6B, DCAF1, MAP3K20, INMT, SERINC5, EGFR, HAX1, EPM2AIP1, AFG3L2, CYBA, EIF5B, PAXX, DDX47, DNAJB4, SELENOS, LIG1, CUL4A, SLC2A10, CPA3, PDE4DIP, CAPN2, NDUFS2, NDUFB3, FASN, CBX1, SLC43A3, ALDH1L2, NAA25, DENND3, ACLY, PSAT1, IFIT1, HNMT, CNOT1, SNX3, COXFA4, TNS2, SAA2-SAA4, WDR44, PIP4P2, LETM1, MVD, LAS1L, ZHX3, PPL, MAP1B, ELAC2, JPT1, ELL, DOT1L, ASNS, SAMD4A, SYNM, ABHD4, ZC3H7B, NT5C2, ERCC6, NQO1, SLC44A1, PCBP2, PSMC5, SYNJ1, ARHGEF10L, NCKAP5L, CRYAB, DNAJB12, RAB31, SLMAP, MECR, CSE1L, TOR1B, OBSL1, NFIB, DNASE2, ATF1, NDST1, PKP4, CUEDC1, ACO1, SUOX, PACSIN3, HNRNPF, IRS1, PI4KA, AKR1C4, TMEM43, AS3MT, RRAS, GOLM1, KIF20A, VLDLR, PSAP, ITGA7, LDB3, LPCAT4, ERCC6L, HDAC7, CLPTM1, GPRIN1, FABP5, TMA7, DKK1, HAT1, FAM167A, FARP1, PRKG1, POLA1, UBE2T, SNX6, SEC23B, PTPN9, ABHD10, ZYX, FKBP10, ALDH4A1, CTR9, LPCAT2, IRF2BP2, PLCG1, DAB2, APC, NOMO3, NEO1, VASN, FRY, RAB32, TPD52L1, TENM3, AKR1C3, GK, MTMR10, UHRF1, ACSS2, SLC4A1AP, LPXN, UHRF2, EDC4, JPH2, DES, ANKRD28, TBC1D3, SCARB2, TAX1BP1, PRRC2B, CCNY, LMNB1, GCLM, NEFM, PSMF1, SNTA1, ETV6, PSMB10, CLIP2, PCDH1, MCU, MYO5A, DDAH2, ZMIZ2, FNBP1, TPPP3, ZNF592, RNF141, PLS3, NPHP3, KIF23, DPP7, CDK6, DDX27, F3, TBC1D3B, MICAL3, GCOM1, NDUFA5, AAMP, PIP4K2B, FEM1B, NOC2L, PCBP4, ACSL3, RBMS2, SCARF2, CSNK1E, RAB6B, MGAT1, NLRP10, ADH1B, UCHL1, MYH7, EXOSC10, NSMCE4A, LIPA, SIRPB1, MTFR1L, CYP2U1, NUMA1, SPATS2, C11orf96, DEFA1, THOC6, TCP1, OSBPL10, IARS1, AUP1, GHITM, GLI1, MED14, TOR4A, CDCA2, CCNB1, GNB1, SH3RF1, HDAC1, MRC2, PATL1, DAB2IP, ALDH9A1, PYROXD1, EZR, ENAH, DDX21, INPP5A, NRDC, WDFY2, PPP1R14A, USP24, MAP1S, NFXL1, STAU2, UNKL, NFIX, SPECC1L, PRCP, CDH13, LMCD1, SELENOK, EDEM3, DNAL4, UBR7, STAT2, PDLIM1, UCK2, ANKH, HMGN4, ANKRD17, ARID1B, DEFA3, EIF2B5, DNMBP, SH3BGRL, SGMS2, NDUFC2, RNASE3, JUNB, ZNHIT1, GTF2F1, CBX3, ZDHHC20, TRPM4, SH3KBP1, NT5E, CAMSAP2, HLA-B, ZFAND3, CHPF, FLNC, RAB5B, SCFD1, SLC25A4, SREBF2, PPM1H, AKAP13, AFDN, HDDC2, SAFB2, MPG, SDF4, HPR, EML2, PNKP, AQR, RMDN1, ANK3, SRC, CAND1, PALM2AKAP2, ARMCX1, NOLC1, SPIN1, BCL7B, GBP2, ARHGAP35, ECH1, PTMS, XPO6, RIPOR1, COX5B, PTX3, TBL3, SLC29A1, GLI2, CNN1, SYNC, SMARCA4, NEDD1, NEXN, ZNF346, TRIM28, RAP2A, ABCC1, CAD, ALCAM, HIBCH, FAM111A, STK32B, RBM34, TOP2A, HERC2, FABP3, ZMIZ1, GNAI3, PAF1, STK39, C1orf198, ADSS2, PLCB4, PLK1, CDKN1B, JUN, TEX2, NT5DC3, NUP93, MBD3, PRKD1, JCAD, TUBG2, EHBP1, PRPF8, TTC39B, CDC42EP1, SEC22A, EPS8L2, TAGLN, PCK2, NOTCH3, BZW1, TMOD2, MTIF3, HPCAL1, HECTD1, PHF8, CREB1, FLOT1, HSPB1, RAI14, AK2, PLPP3, DDX20, XPO5, CDKN2C, LDLR, SHISA2, LRRC8A, ISOC1, NCOA7, CPD, NCAPD3, PCMTD1, ETFA, AAR2, DNPEP, RPL10A, KNSTRN, ATP6V1C1, ISLR, DNAJA2, DIMT1, BCOR, FAS, PTPN18, PTK7, KCTD9, FOSL1, IRF2, PSMB9, ERLIN1, AARSD1, PDLIM2, MAP3K2, PPP4R1, EHD2, KIF4A, PBRM1, STXBP6, RAVER2, PARP9, INPP1, SUFU, DIAPH2, PALM, ZMYND8, PTPRJ, ARHGAP12, RAPGEF6, ERAP2, IFT140, PIP4K2A, UMOD, RPL6, ARHGAP22, ACOT2, CTBS, PRC1, TFRC, ROR2, TOMM34, ZNF185, NDUFB7, STAT1, LMO7, ZNF512, PPIL2, PRKDC, LRRFIP1, DCBLD2, CCDC80, SPAST, CNN2, MFN1, DNMT1, DHX30, CARD10, ERAL1, MCM7, SMC4, FAM107B, COG5, HSPA12A, ANP32A, ACAA2, POGLUT3, MGARP, SLFN5, GLIPR1, ARHGEF40, GJA1, MICALL1, DHCR24, AP1G1, AARS1, CDH2, NADK2, HDGFL3, RC3H1, NAV1, EMC8, GALK2, TBC1D3C, MORF4L2, PRUNE2, MYCT1, PLBD2, ZMYND11, PALMD, MICAL2, TATDN1, TJP1, PIK3C2A, BMP2K, SLC25A46, HLCS, NACC1, GPD1, GNB4, SERF2, CAMK2D, IRAG1, ARRB1, CERCAM, NCAPD2, TCERG1, PTGES2, SUZ12, UGGT1, ECI1, OGT, PRCC, TRIP6, PGM2L1, SDCCAG8, EPHA2, TSPAN6, NAPRT, CRYBG3, PHGDH, MAFF, SLC27A4, UBA2, ERLEC1, MYO9B, CHMP1B, RRM2B, FSAF1, MCM6, NPC1, ALKAL1, PPP2R1B, RBPJ, GBP1, BAIAP2L1, BBX, SVIL, ACBD5, TBC1D8B, GGH, PDE5A, MYL12B, TMX4, PACS1, RBM28, IFI35, POGZ, SRR, ISYNA1, VPS26B, MTREX, IGF2R, KCTD18, KEAP1, IDUA, CDC50A, UBAC2, WARS1, HNRNPA0, GSDME, FAT1, SGCD, PIBF1, MAP3K6, UBR4, FAM43A, CEND1, GPAA1, MYH11, LMOD1, RICTOR, BAG6, DNAJC16, CKAP5, MMAB, SAMHD1, UFL1, ME1, TJP2, RAPH1, FAP, CPE, MVP, MAP2, HPCA, GAB1, CARD6, KLC4, GLMN, HNRNPUL1, ANLN, SLC35B2, IMMT, CIRBP, ATM, PLIN2, MAST4, ADGRG1, WDR45, SYNPO2L, RASA3, MTMR6, GOLIM4, IQGAP3, TOLLIP, OTUD3, TSPAN3, TNFRSF11B, GPD2, EPDR1, ARHGAP23, COG8, NCAPH2, RUFY1, HK2, TPX2, IRS2, FERMT2, IGLL5, CLASP2, ARHGEF2, BPNT2, DDX56, CASP4, CALCOCO1, C4BPA, GPD1L, HSPH1, VPS13A, UBE2C, GEMIN5, JAG1, AKR7A3, CALHM2, CTNND2, SELENOM, COQ8B, BST2, STUB1, GNL3L, NME3, RO60, HEATR5B, TRIM3, CNTNAP5, SIAE, RARS2, IVD, LZTFL1, MYL9, IFFO1, NTM, RPL22L1, KCTD14, MYO1D, RECQL, MICU1, PRIM1, CDH6, EFHD1, POLR1G, CGAS, ITGAV, TBC1D3E, GFPT2, CUX1, COA1, GLUD2, TNS1, FBLIM1, HECW2, C3, TK1, ATP8B1, LRWD1, HEXA, CD34, RANBP6, AXL, RPF1, EMD, MYOF, METTL26, OCRL, IFI30, POLR1B, NUP155, PTPN12, CLSPN, POLR2M, GTPBP2, ZNF503, SVIP, SULT1E1, HNRNPH2, MLKL, ITGA8, F8, DENND6A, TRPV2, RPS6KA4, DHX38, ITPRIP, BPTF, FNDC3A, TFPI2, PSMD2, FABP4, CDKN1A, NUDT18, RRM1, PTK2, BROX, DHX37, TIMM13, SHCBP1, VAT1, ARFGEF1, FHOD1, PARD3, NPR3, TXLNG, SLFN11, TCIRG1, TBC1D3L, ECPAS, SPHK1, NXN, HELLS, ALPK2, TBC1D3K, CNOT10, TMED4, FMNL3, TOR1AIP1, PPP1R14C, ADGRF5, NUMBL, TPP2, MCM5, PTGES3L-AARSD1, HADHB, SNX17, GYS1, RGMB, MOV10, EML1, CDK2, WASHC5, RPL35A, CSRP2, TUSC1, DNAJC1, MRGPRF, SLC1A3, DDX39B, DENND2B, RASA2, FAM114A1, TM9SF2, SASH1, ANAPC7, AHNAK2, REEP3, GLE1, KCTD16, PLCD3, HTATIP2, DLGAP5, TANC1, CDC42EP3, GMDS, KIF18B, SLC1A4, EPS8, ARMC10, TCAF1, LRRC8E, EHD1, KLHL29, SNX5, ADD1, SPPL2A, HMCES, ARVCF, DNASE1L1, TIPE1, MYCBP2, PUM2, CDK14, NUFIP2, FKBP7, MAP4K3, ELAVL1, PRKCA, RNF25, PRR15, ELAPOR2, TBC1D3G, NFIA, DTNA, LHPP, MAP4, JAK1, FBXL8, TCEA1, NCEH1, OTULIN, SLC25A1, NFATC4, GLUD1, PALS1, NDUFS6, AURKB, MB21D2, SBF2, NOL7, PRPS1, SMAP2, HS2ST1, ETFB, UBAP2, NUCKS1, RGS4, SH3BP5L, PAPSS2, REEP4, TTC39C, GNS, CIP2A, ADGRL2, RDX, CDC26, GLI3, NTPCR, TIPE3, THBD, NOM1, GPX1, PSPH, NDUFC2-KCTD14, DSTN, GTPBP4, BAG1, PYGO2, SIPA1L3, TBC1D3D, DNAJB14, PLA2G15, KIF20B, GK2, PNPLA4, SCPEP1, PLIN1, CD44, CDCA3, VAC14, CSNK1A1, NNT, PIMREG, ACOT1, PHYH, QTRT2, PC, C1S, MRAS, SMARCD1, BHMT2, ERI1, EPB41L3, NOC3L, NANS, STAMBPL1, USP13, LARP4B, EEF2K, ACTN4, ECT2, OPCML, TBC1D15, TNFRSF12A, MLLT11, SEC63, UPP1, HEXB, STK24, BAIAP2, MCCC2
